Paper: PMC8642942
Source: Rummagene, which extracts columns of genes from supplementary tables. Genes are given as human symbols even where the study used another organism, and not in the table's order.

Column: 12885_2021_8955_MOESM3_ESM.xlsx-Supplementary_table_1-Unnamed_2; 12885_2021_8955_MOESM3_ESM.xlsx-Supplementary_Table_4-Unnamed_2
Caption: RPPA was performed as previously described [**1**]  Additional file 3 Supplementary Table 1. List of target proteins assayed by RPPA, together with identifiers for the protein (UniProtKB), protein names abbreviations, and identifiers of the cognate transcript genes (HUGO Gene ID, Entrez Gene ID, ENSEMBL Gene ID), as well as information regarding the antibodies used in RPPA (Company, Antibody ID, experimental notes). Supplementary Table 2. Results of the limma test on RPPA HTS data. Columns B to BK display corrected p-values and columns BN to DW display log2 fold changes computed comparing the effect of miRNAs to the negative controls of the same transfection round. Data is displayed for all the 62 proteins investigated by RPPA. Supplementary Table 3. Results of enrichment analysis of predicted interactions in experimental results of RPPA HTS. P-values are marked in green when statistically significant < 0.05. Enrichment is divided into TargetScan conserved (TS Cons), TargetScan non-conserved (TS NC), and microCosm Target (MCT). Supplementary Table 4. List of target proteins and respective associated pathway(s). Literature review was done to define the putative effect of the target on the associated pathway(s). Supplementary Table 5. After bootstrapping test, miRNAs are considered as repressors of the pathway(s) (− 1, green field) or activators of the pathway(s) (1, red field). The table lists all 722 miRNAs that had at least one statistically significant interaction with one target protein. Supplementary Table 6. Gene sets used for GSEA investigating the relationship of miR-193b and the WNT pathway. The positive and negative geneset were generated as subset of the KEGG_WNT_SIGNALING_PATHWAY geneset based on the established function of the encoded proteins within the pathway. Supplementary Table 7. Refering to reveiwer 1 concerns: ENCORI database (previously known as StarBase, http://starbase.sysu.edu.cn/index.php) results for miR-193b-3p for targets probed in the RPPA HTS. Narrow and broad sites of binding from the experimental data are shown, together with the number of CLIP experiments reporting the binding (ClipExpNum). RBP column indicates which Argonaute protein have been immunoprecipitated in the experiments listed. The columns of prediction algorithm show whether the discovered binding site is also predicted. The column of pathways associated to our network analysis was added to indicate, of the targets selected, to which pathway they were assigned.Supplementary Table 7 - refering to reveiwer 1 concerns: ENCORI database (previously known as StarBase, http://starbase.sysu.edu.cn/index.php) results for miR-193b-3p for targets probed in the RPPA HTS. Narrow and broad sites of binding from the experimental data are shown, together with the number of CLIP experiments reporting the binding (ClipExpNum). RBP column indicates which Argonaute protein have been immunoprecipitated in the experiments listed. The columns of prediction algorithm show wh [...]
Genes (33): APC, BRAF, CCND1, CCND3, CDK2, CDK4, CTNNBIP1, DIAPH1, DUSP6, EGFR, GRB2, GSK3B, HRAS, ILK, JUN, LRP5, LRP6, MAP2K1, MAPK1, MAPK3, MAPK8, PAK1, PAK2, PLCG1, PPP1CA, PSEN1, PTEN, PTK2, RAC1, SHC1, SRC, STAT3, XYLT2

Column: 12885_2021_8955_MOESM3_ESM.xlsx-Supplementary_table_1-Unnamed_3; 12885_2021_8955_MOESM3_ESM.xlsx-Supplementary_table_1-Unnamed_5
Genes (62): AKT1, AKT2, APC, BRAF, CCND1, CCND3, CDH1, CDK2, CDK4, CDKN1B, CRK, CSNK1A1, CSNK1E, CSNK2A1, CSNK2B, CTNNB1, CTNNBIP1, DIAPH1, DUSP6, DVL3, EGFR, FOS, GRB2, GSK3B, HRAS, ILK, JUN, LRP5, LRP6, MAP2K1, MAPK1, MAPK14, MAPK3, MAPK8, MET, MTOR, PAK1, PAK2, PDPK1, PIK3CA, PIK3CB, PLCG1, PPP1CA, PRKCA, PRKCD, PSEN1, PTEN, PTK2, PTPN11, PXN, RAC1, RAP1A, RB1, RHOA, ROCK1, ROCK2, SENP2, SHC1, SOS1, SRC, STAT3, TP53

Column: 12885_2021_8955_MOESM3_ESM.xlsx-Supplementary_table_3-Unnamed_1
Genes (36): AKT2, APC, BRAF, CCND1, CCND3, CDK2, CDK4, CTNNBIP1, DIAPH1, DUSP6, EGFR, GRB2, GSK3B, HRAS, ILK, JUN, LRP5, LRP6, MAP2K1, MAPK1, MAPK3, MAPK8, MET, PAK1, PAK2, PDK1, PLCG1, PPP1CA, PSEN1, PTEN, PTK2, RAC1, SHC1, SRC, STAT3, XYLT2

Column: 12885_2021_8955_MOESM3_ESM.xlsx-Supplementary_table_6-Unnamed_1
Genes (46): BTRC, CACYBP, CSNK1E, CSNK2A1, CSNK2A2, CSNK2B, CTNNB1, DVL1, DVL2, DVL3, FRAT1, FRAT2, FZD1, FZD10, FZD2, FZD3, FZD4, FZD5, FZD6, FZD7, FZD8, FZD9, LEF1, LRP5, LRP6, PORCN, TCF7, WNT1, WNT10A, WNT10B, WNT11, WNT16, WNT2, WNT2B, WNT3, WNT3A, WNT4, WNT5A, WNT5B, WNT6, WNT7A, WNT7B, WNT8A, WNT8B, WNT9A, WNT9B

Column: 12885_2021_8955_MOESM3_ESM.xlsx-Supplementary_table_6-Unnamed_2
Genes (23): APC, APC2, AXIN1, AXIN2, CBY1, CER1, CHD8, CSNK1A1, CSNK1A1L, CTBP1, CTBP2, CTNNBIP1, CTNND2, CXXC4, DKK1, DKK2, DKK4, GSK3B, NKD1, NKD2, NLK, SOX17, WIF1

Column: 12885_2021_8955_MOESM3_ESM.xlsx-Supplementary_table_7-Unnamed_2; 12885_2021_8955_MOESM3_ESM.xlsx-Supplementary_table_7-Unnamed_3
Genes (25): APC, CCND1, CRK, CSNK1A1, CTNNB1, DVL3, EGFR, LRP5, LRP6, MAPK1, MAPK14, MAPK3, MAPK8, MET, PDPK1, PLCG1, PRKCA, PSEN1, PTEN, PTK2, PTPN11, RAP1A, SENP2, SRC, STAT3
